Paper: PMC3367125
Gene lists read by software from the paper's tables and supplementary files (Rummagene). Names were converted to human gene symbols, whatever the organism studied; row order is not kept.

Column: v1.xml-Table_1-Gene_Symbol
Genes (11): CCL2, CCR2, DLL1, DLL3, DLL4, JAG1, JAG2, NOTCH1, NOTCH2, NOTCH3, NOTCH4
